Paper: PMC12238561 (part 13 of 17)
Source: Rummagene, which extracts columns of genes from supplementary tables. Genes are given as human symbols even where the study used another organism, and not in the table's order.

Column: 42003_2025_8460_MOESM2_ESM.xlsx-IDs_S25_SC_C1_24h-Unnamed_5
Genes (1361): AACS, AARS1, ABAT, ABCD3, ABHD11, ABI1, ABRAXAS2, ACAA1, ACAA2, ACAD9, ACADM, ACADSB, ACADVL, ACAT1, ACAT2, ACBD3, ACIN1, ACLY, ACO1, ACO2, ACOT11, ACOT9, ACOX1, ACP1, ACSL1, ACSL3, ACSL4, ACSL5, ACSS2, ACTA1, ACTB, ACTL6A, ACTN1, ACTN4, ACTR2, ACTR3, ACY1, ACY3, ADA, ADAM10, ADAM9, ADD1, ADD3, ADH1C, ADH5, ADPRS, ADSL, AFG3L2, AGFG1, AGMAT, AGPS, AGR2, AGR3, AHCY, AHCYL2, AHNAK, AHSA1, AIFM1, AIMP1, AK1, AK2, AK3, AK4, AKR1A1, AKR1B10, AKR1C3, AKR7A2, AKR7A3, ALB, ALDH18A1, ALDH1A1, ALDH2, ALDH3A1, ALDH3A2, ALDH6A1, ALDH7A1, ALDH9A1, ALDOA, ALDOB, ALDOC, ALYREF, ANKS4B, ANP32A, ANP32B, ANPEP, ANXA1, ANXA10, ANXA11, ANXA13, ANXA2, ANXA3, ANXA4, ANXA5, ANXA7, AP1B1, AP1G1, AP1M1, AP1M2, AP2A2, AP2B1, AP3B1, APAF1, APEH, APEX1, API5, APMAP, APOA4, APOL2, APRT, ARCN1, ARF3, ARF4, ARFGAP2, ARFIP1, ARHGAP1, ARHGAP18, ARHGDIA, ARHGEF16, ARL8B, ARPC1B, ARPC2, ARPC3, ARPC4, ARPC5, ARRB1, ASAH1, ASAP2, ASL, ASPH, ASS1, ATAD3A, ATIC, ATP1A1, ATP1B1, ATP1B3, ATP2A2, ATP5F1A, ATP5F1B, ATP5F1C, ATP5F1D, ATP5MG, ATP5PB, ATP5PD, ATP5PF, ATP5PO, ATP6V1A, ATP6V1B2, ATP6V1C1, ATP6V1E1, BAG6, BAX, BCAP31, BCAS1, BDH1, BLVRB, BPHL, BPNT1, BROX, BSG, BTF3, BUB3, BZW1, BZW2, C1orf116, CA2, CACYBP, CAD, CALM1, CALML4, CALR, CALU, CAMK2D, CAND1, CANX, CAP1, CAPG, CAPN1, CAPN2, CAPNS1, CAPRIN1, CAPZA1, CAPZB, CARM1, CARMIL1, CARS1, CASK, CASP3, CAST, CAT, CBR1, CCAR1, CCDC47, CCT2, CCT3, CCT4, CCT5, CCT6A, CCT7, CCT8, CD2AP, CD59, CD9, CDC37, CDC42, CDC5L, CDH1, CDH17, CDHR2, CDK12, CDK5RAP3, CDKN2AIP, CDV3, CEP290, CERT1, CES2, CFL1, CGN, CHCHD3, CHGA, CHMP1A, CHMP4B, CIB1, CKAP4, CKAP5, CKMT1B, CLCA1, CLDN3, CLIC1, CLINT1, CLPB, CLPP, CLTA, CLTB, CLTC, CMAS, CMBL, CMPK1, CNDP2, CNN2, CNN3, CNOT12, CNPY2, COASY, COG2, COMT, COPA, COPB1, COPB2, COPE, COPG1, COPS4, COQ9, CORO1B, CORO1C, COTL1, COX4I1, COX5A, COX5B, COX6C, COXFA4L3, CPNE3, CPOX, CPS1, CPT1A, CPT2, CRACD, CRAT, CRYL1, CRYZ, CS, CSDE1, CSE1L, CSRP1, CSTB, CSTF2, CTBP1, CTNNA1, CTNNB1, CTNND1, CTSA, CTSB, CTSC, CTSD, CTSE, CTSS, CTSZ, CTTN, CUL1, CXADR, CYB5A, CYB5B, CYB5R3, CYBRD1, CYC1, CYCS, CYP2S1, CYP51A1, DAD1, DARS1, DBI, DBNL, DCPH1, DCPS, DCTN1, DCTN2, DDAH1, DDAH2, DDB1, DDC, DDX1, DDX17, DDX21, DDX23, DDX39B, DDX3X, DDX42, DDX46, DDX5, DDX6, DECR1, DEK, DHCR7, DHRS1, DHRS11, DHRS4, DHX15, DHX9, DIABLO, DLAT, DLD, DLST, DMBT1, DNAH9, DNAJA2, DNAJB1, DNAJC10, DNAJC3, DNAJC7, DNM2, DPM3, DPP3, DPP4, DPYSL2, DSG2, DSP, DSTN, DTYMK, DYNC1H1, DYNC1I2, DYNC1LI2, ECH1, ECHS1, ECPAS, EEA1, EEF1A1, EEF1B2, EEF1D, EEF1G, EEF2, EFHD2, EFTUD2, EHD1, EHD4, EHHADH, EIF2A, EIF2S1, EIF2S2, EIF2S3, EIF3A, EIF3B, EIF3CL, EIF3E, EIF3F, EIF3I, EIF3J, EIF3L, EIF4A1, EIF4A2, EIF4A3, EIF4B, EIF4E, EIF4G1, EIF4G2, EIF4H, EIF5A, EIF5B, EIF6, ELAVL1, EMC1, EML2, EML4, ENO1, ENSA, EPB41L1, EPB41L2, EPB41L3, EPCAM, EPHX1, EPHX2, EPPK1, EPRS1, EPS8, EPS8L2, EPS8L3, ERAP1, ERGIC1, ERLIN2, ERMP1, ERO1A, ERP29, ERP44, ESD, ESYT1, ETF1, ETFA, ETFB, ETFDH, ETHE1, EWSR1, EZR, F11R, FABP1, FABP2, FABP5, FAHD2A, FAM120A, FAM3C, FARSA, FARSB, FASN, FAT3, FBL, FBLIM1, FBP1, FBXO2, FCGBP, FDFT1, FDPS, FDXR, FER1L6, FH, FKBP3, FKBP4, FLII, FLNA, FLNB, FSCN1, FUBP1, FUCA1, FUT3, G3BP1, G6PD, GALE, GALK1, GALNT3, GANAB, GAPDH, GARS1, GART, GATM, GBA3, GBE1, GCN1, GDA, GDI1, GDI2, GFPT1, GGCT, GIPC2, GLB1, GLO1, GLOD4, GLRX, GLS, GLUD1, GMDS, GMPPA, GMPPB, GNA11, GNAI3, GOLGB1, GOLM1, GORASP2, GOT1, GOT2, GPA33, GPD1L, GPD2, GPHN, GPI, GPS1, GPX2, GPX4, GRB2, GRHPR, GRPEL1, GSN, GSPT1, GSR, GSS, GSTA2, GSTM3, GSTM5, GSTO1, GSTP1, GTF2I, H1-2, H1-5, H2AZ1, H2BC12, H3C12, H4C16, HACL2, HADH, HADHA, HADHB, HARS1, HDGF, HDHD5, HDLBP, HEBP1, HEXA, HEXB, HGS, HIBADH, HIBCH, HID1, HINT1, HIP1R, HK2, HKDC1, HLA-C, HMGA1, HMGB1, HMGB2, HMGCL, HMGCS1, HMGCS2, HMGN1, HMOX1, HNRNPA0, HNRNPA1, HNRNPA2B1, HNRNPA3, HNRNPC, HNRNPD, HNRNPDL, HNRNPF, HNRNPH1, HNRNPH3, HNRNPK, HNRNPL, HNRNPM, HNRNPR, HNRNPU, HNRNPUL1, HNRNPUL2, HP1BP3, HPCAL1, HPGD, HPRT1, HPSE, HS1BP3, HSD17B10, HSD17B11, HSD17B12, HSD17B2, HSD17B4, HSDL2, HSP90AA1, HSP90AB1, HSP90B1, HSPA1A, HSPA4, HSPA5, HSPA8, HSPA9, HSPB1, HSPD1, HSPE1, HSPG2, HSPH1, HTATIP2, HUWE1, HYOU1, IARS1, IARS2, IDE, IDH1, IDH2, IDH3A, IDH3B, IDH3G, IDI1, IGF2R, IGFBP2, ILF3, IMMT, IMPDH2, INF2, INPP4B, IPO5, IQGAP1, IQGAP2, IRGQ, IST1, ITGA2, ITGA6, ITGB1, ITGB4, ITPA, ITPR3, IVD, JPT1, JPT2, JUP, KARS1, KHSRP, KIF4B, KIF5B, KLC4, KLHL34, KPNA4, KPNB1, KRT1, KRT10, KRT18, KRT19, KRT20, KRT6B, KRT7, KRT8, KRT9, KTN1, LAD1, LAMC2, LAMP1, LAMTOR2, LAP3, LARS1, LASP1, LBR, LDHA, LDHB, LDLR, LEMD2, LETM1, LGALS3, LGALS3BP, LGALS4, LIMA1, LIN7C, LLGL2, LMAN1, LMNA, LMNB1, LMNB2, LMO7, LNPK, LONP1, LPP, LRBA, LRP1, LRP6, LRPAP1, LRPPRC, LRRC47, LRRC59, LRRFIP1, LSS, LTA4H, LTF, LUC7L2, LUZP1, LYZ, LZIC, MACF1, MACROH2A1, MACROH2A2, MAN2A1, MANF, MAOA, MAOB, MAP2K1, MAP4, MAPK1, MAPRE1, MAPRE2, MARCKS, MARCKSL1, MARK2, MARS1, MAT2A, MAT2B, MATR3, MAVS, MCCC2, MCM7, MCTS1, MCU, MDH1, MDH2, ME1, ME2, MEP1A, MESD, MIF, MISP, MLEC, MLKL, MME, MMUT, MOB1B, MOGS, MPST, MRPL12, MRPL15, MRPL45, MRPS2, MRPS22, MRPS23, MRPS31, MRTO4, MT-CO2, MTAP, MTCH2, MTHFD1, MTTP, MTX2, MUC1, MUC13, MUC17, MUC2, MUC6, MVK, MVP, MYDGF, MYH14, MYH9, MYL1, MYL12B, MYL6, MYO15B, MYO18A, MYO1A, MYO1C, MYO1D, MYO6, MYO7B, MYOF, NAMPT, NAP1L4, NAPRT, NASP, NCKAP1, NCLN, NCSTN, NDRG1, NDUFA13, NDUFA6, NDUFA7, NDUFB5, NDUFC2, NDUFS1, NDUFS8, NDUFV1, NDUFV2, NENF, NFKB1, NHERF1, NIBAN2, NIPSNAP1, NME1, NNT, NOMO3, NONO, NOP56, NOP58, NPC2, NPEPPS, NPM1, NQO1, NSDHL, NSF, NSFL1C, NUCB1, NUCLEOLIN, NUDC, NUDCD1, NUDT21, NUDT5, NUMA1, NUP93, NUP98, OAT, OCIAD1, OCIAD2, OCLN, OGDH, OLA1, OLFM4, OPA1, OSBP, OTC, OTUB1, OXCT1, P4HA1, P4HA2, P4HB, PA2G4, PABPC1, PACSIN2, PAFAH1B1, PAICS, PAK1, PAK2, PAPSS1, PAPSS2, PARK7, PARP1, PARP4, PBDC1, PCBP1, PCBP2, PCCB, PCK1, PCK2, PCMT1, PCNA, PCYOX1, PDAP1, PDCD4, PDCD6, PDCD6IP, PDHA1, PDHB, PDHX, PDIA3, PDIA4, PDIA6, PDLIM1, PDLIM2, PDLIM5, PDXDC1, PEBP1, PEPD, PEX11B, PFAS, PFDN2, PFKL, PFKP, PFN1, PFN2, PGAM1, PGD, PGK1, PGM1, PGM2, PGM3, PGRMC1, PGRMC2, PHB1, PHB2, PHGDH, PHPT1, PICALM, PIGR, PITPNB, PKM, PKP2, PKP3, PLCB3, PLEC, PLIN3, PLOD1, PLOD2, PLOD3, PLPBP, PLS1, PLXNB2, PML, PMM2, PMPCB, PNP, PNPO, POF1B, PON2, POR, PPA1, PPA2, PPIA, PPIB, PPL, PPM1A, PPM1G, PPP1CB, PPP1R12A, PPP1R7, PPP2R1A, PPP3CA, PPP4R1, PRDX1, PRDX2, PRDX3, PRDX4, PRDX5, PRDX6, PREP, PRKAR2A, PRKCSH, PRKDC, PRMT5, PRPF19, PRPF6, PRPF8, PRPS1, PRPSAP2, PRR15, PRXL2A, PSAP, PSAT1, PSMA1, PSMA2, PSMA3, PSMA4, PSMA5, PSMA6, PSMA7, PSMB1, PSMB5, PSMB8, PSMC1, PSMC2, PSMC3, PSMC4, PSMC5, PSMC6, PSMD1, PSMD11, PSMD12, PSMD13, PSMD14, PSMD2, PSMD3, PSMD4, PSMD5, PSMD6, PSMD7, PSME1, PSME2, PTBP1, PTER, PTGR1, PTPRF, PXN, PYCARD, PYCR1, PYGB, QARS1, QDPR, RAB10, RAB11B, RAB1B, RAB2B, RAB5C, RAB6A, RAB7A, RAC1, RACK1, RAD23B, RALA, RALY, RAN, RANBP1, RANBP2, RANGAP1, RAP1B, RAP2C, RAPH1, RARS1, RBBP7, RBM14, RBM25, RBM4, RBM47, RBM8A, RBMX, RBP2, RCC1, RCN1, RDH11, REEP6, REG4, RETSAT, RHOA, RMDN1, RNASE1, RNASET2, RNF213, RNH1, RNPEP, ROCK2, RPIA, RPL10, RPL10A, RPL12, RPL13A, RPL14, RPL17, RPL18, RPL18A, RPL19, RPL21, RPL22, RPL23, RPL23A, RPL24, RPL26, RPL27, RPL27A, RPL28, RPL29, RPL3, RPL30, RPL31, RPL32, RPL35, RPL35A, RPL36, RPL36AL, RPL38, RPL4, RPL5, RPL6, RPL7, RPL7A, RPL8, RPLP0, RPLP1, RPLP2, RPN1, RPN2, RPS10, RPS11, RPS12, RPS13, RPS14, RPS15A, RPS16, RPS17, RPS18, RPS19, RPS2, RPS20, RPS21, RPS23, RPS25, RPS26, RPS27, RPS27A, RPS3, RPS3A, RPS4X, RPS5, RPS6, RPS6KA1, RPS6KA3, RPS7, RPS8, RPS9, RPSA2, RRBP1, RRP9, RTCB, RTN4, RTRAF, RUVBL1, RUVBL2, S100A10, S100A11, S100A14, S100A4, S100A6, S100P, SAFB, SAMM50, SAR1A, SARS1, SCARB2, SCCPDH, SCFD1, SCIN, SCP2, SCRIB, SCRN1, SDCBP2, SDHA, SDHB, SEC13, SEC16A, SEC22B, SEC23A, SEC23IP, SEC24A, SEC24C, SEC31A, SEC61A1, SEC62, SELENBP1, SELENOH, SEPTIN11, SEPTIN2, SEPTIN7, SEPTIN9, SERBP1, SERPINB1, SERPINB5, SERPINB6, SERPINH1, SET, SF3A1, SF3B1, SF3B2, SF3B3, SFN, SFPQ, SFXN1, SFXN3, SGPL1, SH3BGRL3, SH3GL1, SH3KBP1, SHMT1, SHMT2, SHPK, SHQ1, SHTN1, SI, SIAE, SKP1, SLC12A7, SLC16A1, SLC16A3, SLC25A1, SLC25A10, SLC25A13, SLC25A24, SLC25A3, SLC25A5, SLC2A1, SLC3A2, SLC4A4, SLC67A1, SLC6A8, SLIRP, SMARCA5, SMC3, SMIM24, SMS, SND1, SNRNP200, SNRNP70, SNRPA1, SNRPB2, SNRPD2, SNRPD3, SNX1, SNX12, SNX2, SNX3, SOD1, SORD, SPCS2, SPINT1, SPP1, SPTAN1, SPTBN1, SPTBN5, SPTLC1, SQOR, SRI, SRP14, SRP68, SRP72, SRP9, SRPRB, SRRM2, SRRT, SRSF1, SRSF2, SRSF3, SRSF6, SSB, SSH3, SSR1, SSRP1, ST13, STAT3, STAU1, STIP1, STK24, STK39, STOML2, STX7, SUCLA2, SUCLG1, SUCLG2, SUGT1, SULT1A3, SULT1C2, SUPT16H, SYAP1, SYNCRIP, SYNE2, SYNGR2, TACSTD2, TAGLN2, TALDO1, TARDBP, TARS1, TARS2, TBCA, TBCB, TCEA1, TCERG1, TCOF1, TCP1, TECR, TES, TEX14, TF, TFAM, TFF2, TFF3, TFG, TFRC, THRAP3, TIMM44, TJP1, TJP2, TKFC, TKT, TLN1, TM9SF2, TM9SF3, TMED10, TMED2, TMED5, TMOD3, TMPO, TMX1, TNIK, TNPO1, TOM1, TOMM70, TOP1, TOR1AIP1, TOR1AIP2, TP53I3, TPD52, TPD52L2, TPI1, TPM1, TPM2, TPM3, TPM4, TPMT, TPP2, TPR, TRA2B, TRAM1, TRAP1, TRIM25, TRIM28, TRIR, TSG101, TST, TTC38, TTLL12, TTN, TUBA1B, TUBA4A, TUBB, TUBB4B, TUFM, TWF1, TWF2, TXN, TXNDC12, TXNDC17, TXNDC5, TXNL1, TXNRD1, UBA1, UBA2, UBA6, UBE2K, UBE2L3, UBE2M, UBE2N, UBE2V2, UBR4, UBXN1, UCHL3, UFL1, UGDH, UGGT1, UGP2, UGT2B17, UMPS, UNC45A, UPF1, UQCRB, UQCRC1, UQCRC2, UQCRFS1, UQCRH, USH1C, USO1, USP14, USP15, USP5, USP7, VAPA, VARS1, VASP, VAT1, VBP1, VCL, VCP, VDAC1, VDAC2, VDAC3, VIL1, VILL, VNN1, VPS13C, VPS28, VPS29, VPS35, VPS4B, VSNL1, VTA1, VWA5A, WASF2, WDR1, XPNPEP1, XPO1, XRCC5, XRCC6, YARS1, YBX3, YES1, YWHAB, YWHAE, YWHAG, YWHAH, YWHAQ, YWHAZ, ZFR, ZYX

Column: 42003_2025_8460_MOESM2_ESM.xlsx-IDs_S26_CC_C1_24h-Unnamed_5
Genes (1384): AARS1, ABAT, ABCD3, ABCE1, ABCF1, ABHD10, ABHD11, ABLIM1, ABRAXAS2, ACAA1, ACAA2, ACAD9, ACADM, ACADS, ACADSB, ACADVL, ACAT1, ACAT2, ACBD3, ACBD5, ACIN1, ACLY, ACO1, ACO2, ACOX1, ACP1, ACSF2, ACSL1, ACSL3, ACSL5, ACSS2, ACTA2, ACTB, ACTN1, ACTN4, ACTR1B, ACTR2, ACTR3, ACY1, ACY3, ADAM10, ADAM9, ADD1, ADD3, ADH1C, ADH5, ADPRS, AFDN, AFG3L2, AGFG1, AGMAT, AGPS, AGR2, AGR3, AGRN, AHCY, AHCYL2, AHNAK, AIFM1, AIMP1, AK1, AK2, AK3, AK4, AKR1A1, AKR1B10, AKR1C3, AKR7A2, AKR7A3, ALB, ALDH18A1, ALDH1A1, ALDH2, ALDH3A1, ALDH3A2, ALDH7A1, ALDH9A1, ALDOA, ALDOB, ALDOC, AMPD2, ANKS4B, ANP32A, ANP32B, ANPEP, ANXA1, ANXA10, ANXA11, ANXA13, ANXA2, ANXA3, ANXA4, ANXA5, ANXA7, AP1B1, AP1G1, AP1M2, AP2A2, AP2B1, AP3B1, AP3S1, APAF1, APEH, APEX1, API5, APMAP, APOA4, APOL2, APP, APPL1, APRT, ARCN1, ARF3, ARF4, ARHGAP1, ARHGAP18, ARHGDIA, ARHGEF16, ARL8A, ARPC1B, ARPC2, ARPC3, ARPC4, ARPC5, ARRB1, ASL, ASPH, ASS1, ATAD3A, ATAT1, ATIC, ATL3, ATP1A1, ATP1B1, ATP1B3, ATP2A2, ATP5F1A, ATP5F1B, ATP5F1C, ATP5F1D, ATP5PD, ATP5PF, ATP5PO, ATP6V1A, ATP6V1B2, ATP6V1C1, ATP6V1E1, BAG6, BAIAP2L1, BAX, BCAP31, BCAS1, BCLAF1, BKGD, BLVRB, BOLA2B, BPNT1, BRI3BP, BROX, BSG, BTF3, BUB3, BZW1, BZW2, C1QBP, C1orf116, C4orf54, CA2, CAB39, CACYBP, CAD, CALM1, CALML4, CALR, CALU, CAMK2D, CAND1, CANX, CAP1, CAPG, CAPN1, CAPN2, CAPNS1, CAPRIN1, CAPZA1, CAPZA2, CAPZB, CARM1, CARMIL1, CASK, CASP1, CASP3, CAST, CAT, CBR1, CCAR1, CCDC124, CCDC25, CCDC47, CCDC51, CCT2, CCT3, CCT4, CCT5, CCT6A, CCT7, CCT8, CD2AP, CD46, CD47, CD59, CD9, CDC37, CDC42, CDH1, CDH17, CDHR2, CDHR5, CDK5RAP3, CDV3, CEP250, CES2, CFL1, CGN, CHCHD3, CHGA, CHMP1A, CHMP2A, CHMP4B, CHP1, CIB1, CKAP4, CKMT1B, CLCA1, CLDN3, CLIC1, CLINT1, CLPB, CLPP, CLTA, CLTB, CLTC, CMAS, CMBL, CMPK1, CNDP2, CNN2, CNOT12, CNP, CNPY2, COASY, COG4, COL17A1, COMT, COPA, COPB1, COPB2, COPE, COPG1, COPS3, COPS4, COPZ1, COQ9, CORO1B, CORO1C, COTL1, COX4I1, COX5A, COX5B, COX6B1, COX6C, COXFA4L3, CPNE3, CPOX, CPS1, CPT1A, CPT2, CRABP2, CRAT, CRYBG2, CRYZ, CS, CSDE1, CSE1L, CSRP1, CSTB, CSTF2, CTNNA1, CTNNB1, CTNND1, CTSB, CTSD, CTSS, CTSZ, CTTN, CUL4B, CXADR, CYB5A, CYB5R3, CYBRD1, CYC1, CYCS, CYFIP1, CYP2S1, CYP51A1, CZIB, DAD1, DARS1, DBNL, DCPS, DCTD, DCTN1, DCTN2, DCTN3, DDAH1, DDB1, DDC, DDX1, DDX17, DDX39B, DDX3X, DDX46, DDX5, DDX6, DECR1, DEK, DENND4C, DHCR7, DHRS1, DHRS11, DHRS4, DHX15, DHX9, DIABLO, DIAPH1, DKC1, DLAT, DLD, DLG1, DLST, DMBT1, DNAH8, DNAJA2, DNAJB1, DNAJB11, DNAJC3, DNAJC7, DNAJC9, DNM1L, DNM2, DNPEP, DPM3, DPP3, DPP4, DPYSL2, DSC2, DSG2, DSP, DSTN, DTYMK, DYNC1H1, DYNC1I2, DYNC1LI1, DYNC1LI2, DYNLL2, ECH1, ECHS1, ECPAS, EEA1, EEF1A1, EEF1B2, EEF1D, EEF1G, EEF2, EFHD2, EFTUD2, EHD1, EHHADH, EIF1AX, EIF2S1, EIF2S2, EIF2S3, EIF3A, EIF3B, EIF3CL, EIF3E, EIF3G, EIF3H, EIF3J, EIF3L, EIF4A1, EIF4A3, EIF4B, EIF4G1, EIF4G2, EIF4H, EIF5A, EIF5B, EIF6, ELAVL1, ELMOD2, ELOB, ELOC, EMD, EML4, ENO1, ENO3, ENSA, EPB41L1, EPB41L2, EPCAM, EPHX2, EPPK1, EPRS1, EPS8, EPS8L2, EPS8L3, ERAP1, ERGIC1, ERLIN2, ERMP1, ERO1A, ERP29, ERP44, ESD, ESYT1, ESYT2, ETF1, ETFA, ETFB, ETHE1, EWSR1, EXOC2, EXOC5, EZR, F11R, FABP1, FABP2, FABP5, FADS2, FAM114A1, FAM120A, FAM162A, FAM3B, FARSA, FARSB, FAS, FASN, FBL, FBP1, FCGBP, FDFT1, FDPS, FDXR, FH, FHL2, FKBP3, FKBP4, FLII, FLNA, FLNB, FSIP2, FUBP1, FUS, G3BP1, G3BP2, G6PD, GALC, GALE, GALK1, GALNT1, GANAB, GAPDH, GARS1, GART, GATM, GBE1, GCLC, GCN1, GCNT3, GDA, GDI2, GFPT1, GGCT, GGT1, GHITM, GIPC2, GLB1, GLG1, GLO1, GLOD4, GLRX, GLS, GLUD1, GMDS, GMPPB, GNA11, GNA13, GNAI3, GNAS, GNB2, GOLGA2, GOLGB1, GOLM1, GORASP2, GOT1, GOT2, GPA33, GPD1L, GPD2, GPHN, GPI, GPS1, GPX2, GRB2, GRN, GRPEL1, GSN, GSPT1, GSR, GSS, GSTA1, GSTK1, GSTM1, GSTM3, GSTO1, GSTP1, GTF2I, H1-4, H1-5, H2AC17, H2BC18, H3C12, H4C16, HACL2, HADH, HADHA, HADHB, HAGH, HARS1, HDGF, HDLBP, HEBP1, HERC1, HEXA, HEXB, HGS, HIBADH, HID1, HIP1R, HK2, HKDC1, HLA-A, HLA-B, HMGA1, HMGB1, HMGB2, HMGCL, HMGCS1, HMGCS2, HMOX1, HNRNPA0, HNRNPA1, HNRNPA2B1, HNRNPA3, HNRNPC, HNRNPD, HNRNPF, HNRNPH1, HNRNPH3, HNRNPK, HNRNPL, HNRNPM, HNRNPR, HNRNPU, HNRNPUL1, HNRNPUL2, HP1BP3, HPCAL1, HPGD, HPRT1, HSD17B10, HSD17B11, HSD17B12, HSD17B2, HSD17B4, HSDL2, HSP90AA1, HSP90AB1, HSP90B1, HSPA1A, HSPA4, HSPA5, HSPA8, HSPA9, HSPB1, HSPD1, HSPE1, HSPG2, HSPH1, HTATIP2, HUWE1, HYOU1, IARS1, IARS2, IDE, IDH1, IDH2, IDH3A, IDH3B, IDI1, IGF2BP2, IGF2R, ILF2, ILF3, IMMT, IMPA1, IMPDH2, INF2, INPP4B, IPO4, IPO5, IQGAP1, IQGAP2, IRGQ, IST1, ITGA2, ITGA3, ITGA6, ITGAV, ITGB1, ITGB4, ITLN1, ITPA, ITPR3, IVD, JAKMIP3, JPT1, JUP, KARS1, KHSRP, KIF5B, KLC4, KMT2C, KPNB1, KRT1, KRT10, KRT18, KRT19, KRT2, KRT20, KRT7, KRT8, KRT9, KTN1, LAD1, LAMP1, LAP3, LARS1, LASP1, LDHA, LDHB, LETM1, LGALS3, LGALS3BP, LGALS4, LHX2, LIMA1, LIN7C, LLGL2, LMAN1, LMAN2, LMNA, LMNB1, LMNB2, LMO7, LOC102724023, LONP1, LPP, LRBA, LRP1, LRPAP1, LRPPRC, LRRC47, LRRC59, LRRFIP1, LSR, LSS, LTA4H, LTF, LUC7L2, LYN, LYPLA1, LYZ, LZIC, MACROH2A1, MACROH2A2, MAGT1, MANF, MAOA, MAOB, MAP2K1, MAP2K2, MAP4, MAPK1, MAPK3, MAPRE2, MARCKS, MARCKSL1, MARK2, MARS1, MAT2A, MAT2B, MATR3, MAVS, MBOAT7, MCCC1, MCCC2, MCM2, MCU, MDH1, MDH2, ME1, ME2, METTL16, MIF, MISP, MLEC, MME, MOGS, MPI, MPST, MRPL15, MRPS2, MRPS22, MRPS5, MSH5, MT-CO2, MTAP, MTCH2, MTDH, MTHFD1, MTTP, MUC1, MUC13, MUC2, MUC6, MVD, MVP, MYDGF, MYH14, MYH9, MYL1, MYL12B, MYL6, MYO15B, MYO18A, MYO1A, MYO1C, MYO1D, MYO6, MYO7B, MYOF, NACA, NAMPT, NAP1L4, NAPG, NAPRT, NARS1, NASP, NCEH1, NCKAP1, NCLN, NDRG1, NDUFA10, NDUFA5, NDUFA6, NDUFA7, NDUFB4, NDUFC2, NDUFS1, NDUFS2, NDUFS4, NDUFV1, NHERF1, NHSL3, NIBAN2, NIPSNAP1, NIT2, NME1, NNT, NOMO3, NONO, NOP56, NOP58, NPC2, NPEPPS, NPM1, NPTN, NQO1, NRBP1, NSDHL, NSF, NSFL1C, NSUN2, NUBP1, NUCB1, NUCLEOLIN, NUDC, NUDCD2, NUDT5, NUMA1, NUP62, NUP93, OAT, OCIAD1, OCIAD2, OGDH, OLA1, OLFM4, OPA1, OSBP, OTC, OTUB1, OXCT1, OXSR1, P4HA1, P4HA2, P4HB, PA2G4, PABPC1, PABPN1, PACSIN2, PAFAH1B1, PAICS, PAK2, PAPSS1, PAPSS2, PARK7, PARP1, PARP4, PBDC1, PCBP1, PCCA, PCK1, PCK2, PCLO, PCNA, PCNP, PCYT1A, PCYT2, PDAP1, PDCD10, PDCD4, PDCD6IP, PDHA1, PDIA3, PDIA4, PDIA6, PDK1, PDLIM1, PDLIM2, PDLIM5, PDXDC1, PEBP1, PEPD, PEX11B, PFAS, PFDN1, PFDN2, PFKL, PFKP, PFN1, PFN2, PGAM1, PGD, PGK1, PGM1, PGM3, PGRMC1, PGRMC2, PHB1, PHB2, PHGDH, PIGR, PIP4K2C, PITPNB, PITRM1, PKM, PKP2, PKP3, PLCB3, PLCH1, PLEC, PLIN3, PLOD2, PLOD3, PLPBP, PLS1, PLS3, PLXNB2, PML, PMM2, PMPCB, PNP, POF1B, POLQ, POR, PPA1, PPA2, PPCS, PPFIA2, PPIA, PPIB, PPIF, PPL, PPME1, PPP1CA, PPP2CB, PPP2R1A, PPP2R2A, PPP3CA, PRDX1, PRDX2, PRDX3, PRDX4, PRDX5, PRDX6, PREP, PRKAR2A, PRKCSH, PRKDC, PRPF19, PRPF3, PRPF6, PRPF8, PRPS1, PRPSAP2, PRRC1, PRRC2C, PRXL2A, PSAP, PSAT1, PSMA1, PSMA3, PSMA4, PSMA5, PSMA6, PSMA7, PSMB1, PSMB2, PSMB3, PSMB4, PSMB5, PSMB8, PSMC1, PSMC2, PSMC3, PSMC4, PSMC5, PSMC6, PSMD1, PSMD10, PSMD11, PSMD12, PSMD2, PSMD3, PSMD4, PSMD6, PSME1, PSME2, PTBP1, PTER, PTGES2, PTGR1, PTPRF, PUF60, PXN, PYCARD, PYCR1, PYCR2, PYGB, PYM1, QARS1, QSOX1, RAB10, RAB11A, RAB14, RAB1A, RAB35, RAB5C, RAB6A, RAB7A, RAC1, RACK1, RAD23B, RALB, RALY, RAN, RANBP1, RANBP2, RANGAP1, RAP1B, RAPH1, RARS1, RBBP7, RBM14, RBM4, RBM47, RBM8A, RBMX, RCC1, RCC2, RCN1, RDH11, REG4, RETSAT, RHOA, RHOT2, RHPN2, RIMS2, RNASE1, RNASET2, RNF213, RNH1, RNPEP, ROCK2, RPIA, RPL10, RPL10A, RPL12, RPL13, RPL13A, RPL14, RPL15, RPL17, RPL18, RPL18A, RPL19, RPL21, RPL22, RPL23A, RPL24, RPL26, RPL27, RPL28, RPL29, RPL3, RPL30, RPL31, RPL32, RPL35, RPL36, RPL36AL, RPL38, RPL4, RPL5, RPL6, RPL7, RPL7A, RPL8, RPLP0, RPLP2, RPN1, RPN2, RPS10, RPS11, RPS12, RPS13, RPS14, RPS16, RPS17, RPS18, RPS19, RPS2, RPS20, RPS21, RPS25, RPS26, RPS27A, RPS27L, RPS3, RPS3A, RPS4X, RPS5, RPS6, RPS6KA1, RPS7, RPS8, RPS9, RPSA, RRBP1, RSL1D1, RTCB, RTN4, RTRAF, RUVBL1, RUVBL2, S100A10, S100A11, S100A14, S100A16, S100A4, S100A6, SAE1, SAFB, SAMM50, SAR1A, SARNP, SARS1, SARS2, SBDS, SCAMP2, SCARB2, SCFD1, SCP2, SCRN1, SDCBP2, SDF4, SDHA, SDHB, SEC13, SEC16A, SEC22B, SEC23A, SEC23IP, SEC24B, SEC24C, SEC31A, SEC61A1, SEC62, SELENBP1, SELENOF, SELENOH, SEPTIN11, SEPTIN2, SEPTIN7, SEPTIN9, SERBP1, SERPINB1, SERPINB5, SERPINB6, SERPINH1, SET, SF3A1, SF3A3, SF3B1, SF3B2, SF3B3, SFN, SFPQ, SFXN1, SGPL1, SH3GL1, SH3GLB1, SH3KBP1, SHMT1, SHMT2, SHROOM3, SHTN1, SI, SIAE, SIRT5, SKP1, SLC16A1, SLC16A3, SLC25A10, SLC25A13, SLC25A24, SLC25A3, SLC25A5, SLC2A1, SLC3A2, SLC4A4, SLC5A1, SLC67A1, SLC6A8, SLK, SMARCA5, SMC3, SMIM24, SMS, SND1, SNRNP200, SNRNP70, SNRPB2, SNRPD2, SNRPD3, SNRPN, SNU13, SNW1, SNX1, SNX12, SNX2, SNX3, SNX5, SNX6, SORD, SPAG9, SPATS2L, SPINT1, SPP1, SPTAN1, SPTBN1, SPTLC2, SQLE, SQOR, SRC, SRI, SRP14, SRP54, SRP68, SRP72, SRPRB, SRRM2, SRRT, SRSF1, SRSF2, SRSF3, SRSF5, SRSF7, SRSF9, SSB, SSR1, SSRP1, ST13, STARD10, STAU1, STIP1, STMN1, STOML2, STT3A, STX7, STXBP2, STXBP3, SUCLA2, SUCLG1, SUCLG2, SUGT1, SULT1A3, SULT1C2, SUPT16H, SURF4, SYAP1, SYNCRIP, SYNE2, SYNGR2, SYNJ2BP, TACSTD2, TAGLN2, TALDO1, TARDBP, TARS1, TBCA, TBL2, TCEA1, TCOF1, TCP1, TECR, TES, TF, TFAM, TFF2, TFF3, TFG, TFRC, THEM6, THRAP3, THUMPD1, TIAL1, TIMM44, TJP1, TJP2, TKFC, TKT, TLN1, TM9SF2, TM9SF3, TMED10, TMED5, TMED9, TMOD3, TMPO, TMX1, TOM1, TOP1, TOR1AIP2, TP53I11, TP53I3, TPD52, TPD52L2, TPI1, TPM2, TPM3, TPM4, TPP2, TPR, TRA2B, TRAM1, TRAP1, TRIM25, TRIM28, TRIR, TRMT10C, TSNAX, TST, TTC1, TTC38, TTLL12, TUBA1B, TUBA4A, TUBB, TUBB4B, TUFM, TWF1, TWF2, TXN, TXNDC17, TXNDC5, TXNL1, TXNRD1, UBA1, UBA6, UBAP2L, UBE2L3, UBE2N, UBE2V1, UBR4, UFL1, UFM1, UGDH, UGGT1, UGP2, UGT1A10, UGT2B17, UMPS, UPF1, UQCRB, UQCRC1, UQCRC2, UQCRFS1, UQCRH, USH1C, USO1, USP14, USP32, USP5, USP7, VAMP3, VAPA, VARS1, VASP, VAT1, VBP1, VCL, VCP, VDAC1, VDAC2, VDAC3, VIL1, VILL, VNN1, VPS26A, VPS35, VPS4B, VSNL1, VWA5A, WASF2, WASHC2A, WASL, WDR1, XPNPEP1, XRCC5, XRCC6, YARS1, YBX1, YBX3, YWHAB, YWHAE, YWHAH, YWHAQ, YWHAZ, ZG16, ZYX
